Source: Rummagene, which extracts columns of genes from supplementary tables. Genes are given as human symbols even where the study used another organism, and not in the table's order.

Genes (8): IGH, CPA3, TPSAB1, MS4A2, SPAG4, IGK, RGS13, FCRL5
Column: tpa-107-1102.nxml--Gene_symbol
Caption: reflected atrophy-fibrosis,34,35 including immunoglobulin transcripts representing plasma cells and mast cell transcript CPA3 (Table **6**)  Top 20 genes by Spearman correlation increased (positively correlated) with time posttransplant within molecular TCMR biopsies (archetypes TCMR1/2; N = 175)IGHG1IGHG3IGKCIGKV1–39RGS13CPA3TPSAB1IGHSPAG4bIGKV1–5IGKMS4A2FCRL5

Genes (6): TIGIT, PDCD1, BTLA, LAG3, CTLA4, CD160
Column: tpa-107-1102.nxml--Checkpoints_and_ligands

Paper: PMC10125115
